Paper: PMC12176655
Gene lists read by software from the paper's tables and supplementary files (Rummagene). Names were converted to human gene symbols, whatever the organism studied; row order is not kept.

Column: 41586_2025_8986_MOESM3_ESM.xlsx-Sheet1-gene_name
Genes (813): AACS, AADAT, AAMDC, AARD, ABCA1, ABHD4, ABI2, ACAA1, ACAA2, ACAD9, ACADL, ACOT8, ACTN1, ACVR2B, ADGRA3, AGAP3, AK1, ALDH16A1, ALG12, ALG3, ALOX5, ALOXE3, AMZ2, ANAPC4, ANK1, ANKRA2, ANKRD13B, ANKRD34A, ANKRD54, ANKRD9, ANP32E, ANXA6, AP1M2, AP3S1, APEX2, APOL2, APP, AQR, ARHGAP1, ARHGAP23, ARHGEF39, ARID2, ARID3A, ARL14, ARL3, ASS1, ATF7IP, ATG16L1, ATMIN, ATN1, ATP5F1A, ATP6V0C, ATP6V0E1, ATXN1, ATXN2L, ATXN7L2, BAIAP2, BAZ2B, BBC3, BCAT1, BCL10, BCL2L12, BEX1, BEX4, BHLHE40, BICDL1, BLOC1S3, BMPR1B, BRAT1, BRD7, BRD8, BRIP1, BTBD10, BTG3, C1QTNF12, C1RL, CA8, CACNB1, CACTIN, CALHM5, CAMK1, CANT1, CAPN15, CAPNS1, CARHSP1, CASP9, CAST, CAT, CBX8, CCDC167, CCDC25, CCDC86, CCDC97, CCHCR1, CCNB1IP1, CCNB2, CD55, CD82, CDC42EP1, CDC42EP3, CDCA7L, CDKN3, CDR2L, CEACAM1, CEACAM19, CENPU, CEP63, CEP85L, CERCAM, CETN2, CFL2, CGGBP1, CHAC1, CHAF1B, CHD4, CHD7, CHIC2, CHN1, CHST1, CINP, CLPB, CMAS, CMIP, CNOT12, CNOT3, CNP, CNTN1, COG7, COL17A1, COMMD2, COQ5, COQ6, CPEB2, CPEB4, CREB1, CREBZF, CREM, CRTAP, CSGALNACT1, CSNK1D, CSNK1G1, CSRP1, CSTF2T, CTCF, CTDSP1, CTDSP2, CUL7, CX3CL1, CXXC4, CYSTM1, CZIB, DAB2, DAGLB, DALRD3, DBNDD2, DCDC2C, DCTN1, DCUN1D3, DDA1, DDB2, DDX21, DEAF1, DECR1, DEK, DEPDC1B, DGCR6L, DGLUCY, DHCR7, DHRS1, DHTKD1, DHX8, DIPK1B, DNAJB12, DNAJC1, DNASE2, DNMT3A, DPP9, DPY19L2, DSCC1, DSG2, DSN1, DUSP1, DUSP11, DUSP14, DUSP2, E2F7, ECHDC1, ECI1, EDEM2, EDN2, EFNA3, EI24, EIF3F, EIF5A, ELFN2, ELL2, ELMO2, EME1, EMG1, EML4, ENKD1, ENTPD7, EPAS1, EPHB6, EPOR, EPS15L1, ERFE, ERG28, ETS1, ETV3, EXOC6, EXOSC8, EZH1, F8, F8A1, FAAP20, FAM111A, FAM111B, FAM219A, FAM3A, FAM86B1, FBN1, FEZ1, FGFR4, FH, FKBP15, FLYWCH1, FN1, FNDC3A, FNTB, FRG1, FRS3, FUNDC2, G6PC3, G6PD, GALNT1, GALNT11, GALNT16, GAMT, GAS2L1, GAS7, GCNT1, GCNT2, GINS2, GLI2, GLT8D1, GLTP, GMCL1, GMNN, GMPR2, GNAI1, GNG7, GNGT2, GOLM2, GOT1, GP6, GPKOW, GPR161, GPR85, GRIN2C, GRIP2, GRIPAP1, GSPT1, GSTO2, GSTZ1, GTF2E1, GTPBP2, GUSB, GXYLT2, GYS1, H1-1, H1-2, H2AC6, H2AZ2, H3-3B, HAUS1, HCFC1R1, HDAC5, HECTD3, HIBADH, HIPK3, HMBOX1, HMGA2, HMGB1, HMGB3, HMGCR, HMGN2, HMGN3, HMGN5, HMOX1, HNRNPH2, HOMER1, HOXC4, HRAS, HS1BP3, HSBP1, HSD17B12, HSDL2, HSPA12A, ID2, IDH2, IDH3G, IER3, IFITM2, IFITM3, IFT46, IFT52, IKBKG, IKZF2, IL13RA1, IL32, IL6R, ILF2, IPO4, IPPK, IQSEC1, IST1, ITGAX, ITGB8, ITIH5, ITPRIPL2, JPT1, JUND, KCNC4, KCTD12, KCTD20, KDM1A, KDM4B, KDM5B, KHNYN, KIAA2013, KIF15, KIF17, KIF1B, KIF22, KIF4A, KLHL22, KRT17, KRTCAP2, LACTB2, LAMA4, LAT, LCAT, LCP1, LCTL, LGR4, LHFPL6, LIG1, LIPA, LPAR5, LPCAT4, LRIG1, LRP10, LRRC75A, LRRCC1, LRRFIP1, LSAMP, LTBP3, LY6G5B, LYPD1, LYSMD2, LZTS3, MADD, MAFF, MAFK, MAN2B1, MAP1A, MAP3K12, MAP3K4, MAP4K2, MAPK8, MARCHF9, MARCO, MAX, MBD3, MCC, MCM3, MDP1, MECOM, MEF2D, MGAT1, MICAL2, MIEF2, MIS12, MLF2, MMP14, MMP15, MMP2, MMP24OS, MMS19, MOAP1, MOGS, MON1B, MORN2, MOV10, MPC2, MPP2, MPV17, MR1, MRC2, MRPL49, MRPS6, MRRF, MSH2, MSH6, MSL3, MSX2, MT-ND6, MTF2, MTHFD1, MTRES1, MTUS1, MYBL2, MYH10, MYO10, MYO6, NADSYN1, NASP, NCS1, NCSTN, NEDD1, NELFCD, NEU3, NFIB, NFIX, NFKBID, NFKBIZ, NHLRC2, NHS, NIBAN2, NIPSNAP2, NKD1, NLRP1, NMD3, NMI, NMU, NOC2L, NOL4L, NOP10, NOS3, NOSIP, NOTCH2NLA, NPAT, NRIP1, NSDHL, NSMCE4A, NTAQ1, NTN4, NUBP2, NUF2, NUFIP1, NUMA1, NXPH4, OAS3, OAZ2, OGDHL, OLA1, ORAI3, OSBP2, OSBPL6, OST4, OXR1, P3H4, PANK3, PAPPA, PARP3, PARP6, PARP9, PCDHB6, PCYT2, PDPN, PEA15, PELO, PEX11B, PFN1, PGPEP1, PGRMC1, PHIP, PHLDA2, PHYH, PHYKPL, PIDD1, PIGX, PIH1D1, PIP5K1A, PIP5K1C, PITPNC1, PLA2G6, PLCE1, PLEC, PLEKHG1, PLEKHG4B, PLK3, PLLP, PLPP5, PLXNA3, PLXNB2, PML, PMPCB, PNKP, PNPT1, PNRC1, POFUT3, POLM, POLR3F, POP5, POTEM, POU2F1, POU2F2, PPM1D, PPME1, PPP1R13L, PPP1R15A, PPP1R18, PRAF2, PRAG1, PRDM11, PREX1, PRIM1, PRKAG2, PRKAR1B, PRKCD, PRPF31, PRPF38A, PRSS33, PRXL2B, PSMA5, PSMC5, PSMD4, PSME1, PSME2, PSME3, PSMF1, PSMG2, PTDSS1, PTGR2, PTK2B, PTOV1, PTPN14, PTPN2, PTRHD1, PUF60, PUM3, PUS7L, PXMP2, QPRT, RAB27A, RAB31, RAB3B, RAB8A, RAD21, RAE1, RALY, RAP1GAP2, RAP2B, RASL10B, RBM5, RCL1, RDH5, RECQL4, REEP2, REV3L, RFC4, RFC5, RGS3, RHBDF1, RIN2, RIOX1, RIPOR1, RNASEH2A, RNASEH2C, RNASEK, RND3, RNF141, RNF146, RNF152, RNF181, RNF6, RNFT2, RP2, RPA1, RPA2, RPL18A, RPS27, RPS6KB1, RPTOR, RPUSD3, RRAS2, RSPH3, RSPO4, RSRP1, RTL8C, RTN1, RTN4R, RUNDC3A, RXRB, S100A11, S100A16, SACK1H, SALL2, SAMD4A, SARDH, SARS2, SASH1, SAT1, SCAMP3, SCAP, SCARA3, SCML1, SCN4B, SDC3, SDHAF2, SECISBP2, SEL1L3, SEMA3C, SEPHS1, SERAC1, SERPINA1, SF3B1, SFXN5, SGPL1, SGSH, SH2D3C, SH3BGRL3, SH3RF2, SHFL, SHLD2, SIAH1, SIGMAR1, SIRAL2, SIRT2, SKA1, SKI, SLC12A2, SLC1A5, SLC25A38, SLC25A40, SLC25A5, SLC29A1, SLC30A1, SLC30A3, SLC31A2, SLC35B2, SLC48A1, SLC6A17, SLC6A9, SLC7A11, SLC8A2, SLC8B1, SLC9D1, SMARCB1, SMIM19, SMTN, SMYD2, SNAI2, SNAPC3, SNRNP27, SNRNP35, SNRPA1, SNTB2, SNUPN, SNW1, SNX13, SNX24, SNX7, SOBP, SP100, SPAG1, SPEG, SPINDOC, SPOCK1, SPRYD4, SPRYD7, SPTB, SREBF1, SRPRA, SRRM3, SRSF5, SSH1, STARD10, STARD13, STARD4, STBD1, STMN1, STON2, STRA6, STXBP1, SVIP, SYNE2, SYT14, SYT16, SYTL1, TAF11, TARBP2, TARS3, TBC1D10B, TBC1D25, TBC1D9, TCF3, TCOF1, TEAD3, TERF2, TFEC, TFPI, TGFB2, TGM4, THAP11, THOC1, THOC7, THSD4, THYN1, TIMM44, TIMP1, TINF2, TLK1, TLK2, TLN1, TMED9, TMEM131L, TMEM138, TMEM143, TMEM179B, TMEM219, TMEM39B, TMEM44, TMEM52, TMEM59, TMEM70, TMEM97, TMSB4X, TNFRSF10B, TNFRSF11B, TNFRSF12A, TNNT1, TONSL, TOP2B, TOX4, TP53I11, TP53INP1, TPM1, TPP1, TRANK1, TRIB1, TRIM14, TRIM26, TRIM35, TRIM46, TRIM8, TRIP6, TSC22D1, TSKU, TSLIG3C, TSPAN11, TSPYL1, TUBA1A, TUBB3, TUBG2, TUG1, TXNDC12, U2AF2, UBA1, UBASH3B, UBE2M, UBE2S, UBLCP1, UBQLN2, UCP2, UGP2, UHRF1, ULBP2, UNG, UQCRC2, USP28, USP33, USP35, VAV2, VEGFA, VEGFB, VPS26C, VWA8, VXN, WASL, WLS, XRCC1, XYLB, ZBED1, ZBTB38, ZC3H12A, ZC3H7B, ZDHHC20, ZDHHC23, ZDHHC9, ZFP92, ZNF165, ZNF213, ZNF260, ZNF275, ZNF3, ZNF317, ZNF410, ZNF419, ZNF441, ZNF511, ZNF655, ZNF668, ZNF697, ZNF703, ZNF704, ZNF785, ZNF805, ZRSR2, ZW10, ZYX

Column: 41586_2025_8986_MOESM4_ESM.xlsx-Sheet1-gene_name
Genes (1159): AADAT, AAMDC, ABCD4, ABCG4, ABHD17B, ABI1, ABI3, ABL2, ABRAXAS1, ACADSB, ACAP3, ACBD6, ACOT13, ACOT4, ACOX3, ACP2, ACSL1, ACTA2, ACTN1, ACVR1, ADAM12, ADAMTSL5, ADD3, ADGRV1, ADPRH, ADPRM, ADRB2, AGPAT1, AIFM1, AJUBA, AK2, AK5, AKAP12, AKAP17A, AKAP5, AKAP9, ALDH4A1, ALG10, ALG11, ALG3, ALKBH4, ALKBH5, AMH, AMN1, AMPH, AMTN, ANAPC4, ANK3, ANKMY2, ANKRD13A, ANKRD40, ANKRD42, ANKRD44, ANKS3, ANO10, AP1M1, AP4B1, AP4M1, APEX2, APH1A, ARAP1, ARF5, ARFGAP3, ARHGAP1, ARHGAP42, ARHGEF10, ARHGEF3, ARHGEF39, ARHGEF9, ARL14EP, ARL5B, ARL6IP6, ARMC5, ARMC7, ARMC9, ARNT, ARNT2, ARSB, ASL, ASPHD1, ATG9A, ATL1, ATP10D, ATP1B1, ATP5MJ, ATP5MK, ATP5PF, ATP9B, ATRIP, ATXN7L2, AUP1, B3GALNT1, B3GALT6, B3GAT1, B3GNT2, B3GNT4, BAIAP2, BAMBI, BCAP31, BCAR1, BCAS4, BCAT2, BCKDHB, BCL11B, BCL2L1, BCL7A, BCOR, BDH2, BLCAP, BOD1, BOK, BORA, BORCS5, BPGM, BPHL, BRD1, BRD3, BRD9, BRSK1, BRWD3, BSDC1, BSG, BTBD10, BTBD19, BTBD3, BTD, BZW2, C1GALT1C1, C1S, C2CD2, C2CD4C, C5AR1, CACHD1, CADM4, CADPS2, CAMK2D, CAPN15, CARD11, CASKIN1, CASP4, CBX8, CCDC126, CCDC167, CCDC184, CCDC88A, CCDC97, CCHCR1, CCL2, CCNDBP1, CCNK, CD274, CD40, CD55, CD9, CD99L2, CDC25A, CDC37, CDC42EP1, CDC42EP5, CDC45, CDH11, CDH2, CDHR1, CDIPT, CDK10, CDK19, CDK2AP1, CDK5RAP2, CDK6, CDK9, CDKL1, CECR2, CENPX, CEP126, CEP192, CEP85, CEP89, CERS2, CETN2, CFAP44, CGREF1, CHCHD4, CHD2, CHMP1B, CHPF2, CHST3, CHST6, CILK1, CKS2, CLASRP, CLDND1, CLEC2D, CLHC1, CLMP, CMAS, CMTM8, CMTR1, CMTR2, CNDP2, CNN3, CNOT3, CNP, CNTLN, CNTNAP1, CNTRL, COBL, COBLL1, COG2, COG6, COL13A1, COL7A1, COMMD3, COMMD6, COMTD1, COPB2, COPRS, COQ8B, CORO7, COX16, CPT1A, CPT1B, CPT2, CREB3L4, CREBRF, CREBZF, CRISPLD2, CRTC2, CRY1, CSRP1, CSTF1, CTSC, CTSD, CTU2, CXCL16, CYB5R5, CYP26B1, DAPL1, DAZAP2, DBNDD2, DCAF11, DCAF12L1, DCDC2C, DCK, DCLK1, DCLRE1A, DCLRE1C, DCTN3, DDOST, DDR2, DDX5, DEAF1, DECR1, DEF8, DEK, DELE1, DENND4C, DEPDC1B, DERA, DGAT2, DGKZ, DHRS13, DHTKD1, DIAPH3, DIPK1A, DIPK2A, DKC1, DLC1, DLL3, DNAJC11, DNAJC2, DNASE1, DNMT3A, DNTTIP1, DOCK5, DOCK9, DOK4, DPCD, DPP9, DUT, DYNLL1, DZANK1, E2F2, EDEM3, EEF1B2, EEF2K, EEIG2, EFHD2, EFL1, EFNA1, EGFL8, EGLN2, EIF3B, EIF4EBP3, EIF4ENIF1, EIF4H, EIF6, ELAC1, ELAPOR2, ELAVL2, ELOVL6, EML6, EMP3, ENDOG, ENO1, ENTPD6, EPB41, EPC1, EPC2, EPHB4, EPS15L1, ERCC6, ERCC8, ERMARD, ESD, ETV1, ETV3, ETV5, EXD2, EXD3, EXOC2, FAAP100, FAM117B, FAM149B1, FAM168A, FAM171B, FAM199X, FAM229A, FAM3A, FANCC, FANCL, FBH1, FBXL16, FBXL20, FBXL4, FBXL8, FBXO10, FBXO31, FCGRT, FEZ1, FGGY, FKBP15, FKBP1A, FKBP7, FKBPL, FKRP, FKTN, FLYWCH1, FLYWCH2, FMC1, FN3KRP, FNDC3A, FOXO1, FOXO3B, FRMD4A, FZD5, FZD7, G2E3, G6PC3, GAB1, GABPA, GALNT7, GCA, GGPS1, GJB3, GLMN, GNAZ, GNB2, GNG4, GNL2, GOLGA8B, GPAM, GPD1L, GPR135, GPR146, GPR161, GPR3, GPRASP2, GPX3, GPX8, GRB10, GREB1, GRIN2C, GRINA, GRIP1, GSDMD, GTF3C3, GTPBP1, GTPBP10, GTPBP2, GTPBP6, H1-1, H2BC12, HAP1, HAUS4, HBEGF, HCN2, HDAC5, HDAC8, HDHD5, HECW1, HEG1, HELB, HEXB, HEXIM1, HIBADH, HIC2, HIF1A, HIVEP3, HLTF, HMCES, HMCN1, HMGA1, HMGB2, HMGN2, HMGN3, HNRNPH2, HNRNPH3, HOXA5, HOXB2, HOXC11, HOXC8, HSCB, HSD17B4, HSP90B1, HSPA4, HSPBP1, HUNK, HYAL2, HYAL3, IARS2, ICOSLG, ID2, IDH2, IDH3G, IFFO1, IFFO2, IFI16, IFIT3, IFT20, IGFL3, IL11RA, IL18, IL1RAP, IL2RB, ILDR2, IMP4, ING4, INPP5D, INTS6, INTS9, INVS, IRF2, IRF9, ISOC2, ITGA1, ITGA5, ITGB1BP1, ITGB4, ITPKB, ITPKC, ITPR3, ITPRIP, JPT1, KALRN, KANSL1L, KANSL2, KANTR, KCNAB2, KCNMB4, KCNQ3, KCTD3, KIAA0232, KIF13B, KIF15, KIF16B, KIF1A, KITLG, KLF10, KLF3, KLF5, KLHL28, KLHL29, KLK6, KRABD5, KRT7, KYNU, LAMA1, LAMA2, LAMC1, LAMC3, LAMTOR2, LAMTOR3, LAMTOR4, LARP1B, LCAT, LDLR, LEMD3, LENG1, LGALS8, LGI2, LGMN, LGR4, LHFPL6, LHX1, LHX9, LIG1, LIG4, LMAN2L, LMBRD1, LMBRD2, LMNB1, LMO4, LMO7, LMTK2, LPCAT4, LPIN2, LRFN1, LRFN3, LRIG3, LRP10, LRP12, LRP4, LRP5, LRP6, LRRC1, LRRC23, LRRC49, LRRC8E, LRRFIP1, LRRN2, LTBP2, LYPD6, MAD1L1, MAD2L2, MAGEA11, MAGEA8, MAGI1, MAGI3, MAK16, MAML1, MAML2, MAN2A2, MAN2B2, MAP1A, MAP1B, MAP3K5, MAPK6, MAPKBP1, MARS2, MATCAP1, MAX, MBD5, MBTD1, MC1R, MCM3, MCMBP, MEAK7, MED23, MED30, MED31, MEGF10, METRN, METRNL, METTL14, MEX3B, MEX3D, MFN1, MFSD11, MFSD6, MGAT4A, MIGA2, MIMS2, MINPP1, MIPEP, MLX, MMACHC, MMP16, MNAT1, MND1, MOK, MPDZ, MPLKIP, MPP2, MPP3, MPPE1, MRI1, MRPL1, MRPL15, MRPL21, MRPL24, MRPL47, MRPL49, MRPS2, MRPS23, MRPS24, MRPS25, MSANTD4, MSH6, MSI2, MSL3, MT-CO1, MT-CO2, MT-CO3, MT-ND2, MT-ND4L, MT1X, MT2A, MTBP, MTCL1, MTERF2, MTERF3, MTLN, MUC3A, MXRA7, MYCBP2, MYCL, MYCT1, MYD88, MYO18B, MYO1D, N4BP2, NAGLU, NAGPA, NAIF1, NAP1L1, NAP1L2, NASP, NAT1, NBPF3, NCAPD2, NDRG1, NDRG2, NDUFA12, NDUFS2, NEDD1, NEK8, NEO1, NFASC, NFKBIA, NFKBIE, NFKBIL1, NIBAN2, NINL, NIPA2, NLN, NMI, NMRK1, NNT, NOD1, NOP9, NOS1, NOS3, NOTCH2NLA, NOTUM, NQO2, NR0B1, NSUN5, NSUN7, NTPCR, NUBP2, NUCB2, NUDCD2, NUDT22, NUP107, NUPR1, NXF1, OARD1, OBSCN, OGFOD2, OGG1, OIP5, OLFM2, OOEP, OPN3, OR51B5, ORAI3, OSBP2, OSBPL6, P2RY1, P3H2, PABPC4L, PACS2, PAIP1, PAIP2, PAK3, PAN3, PARM1, PARVB, PATJ, PCBP4, PCDHB12, PCDHB2, PCDHB6, PCMTD2, PCTP, PDCD11, PDE2A, PDE9A, PDIA4, PDK3, PDLIM2, PDPN, PDXDC1, PDXP, PDZD11, PEA15, PET117, PFKFB4, PGBD4, PGF, PGM2L1, PHB1, PHF14, PHF2, PHF6, PHKG1, PHLPP2, PHYH, PIGA, PIGO, PIGQ, PIK3R4, PIMREG, PITPNC1, PITPNM1, PKMYT1, PLA2G4B, PLA2G7, PLAC8, PLEKHA2, PLEKHG5, PLGRKT, PLS1, PM20D2, PMF1, PNPLA3, PODXL, POFUT3, POLI, POLR2F, POLR2K, POLR3GL, POMP, PON2, POP7, POT1, PPARA, PPCS, PPIL1, PPIL3, PPM1B, PPM1F, PPM1J, PPME1, PPP1R12B, PPP1R13L, PPP1R15A, PPP1R15B, PPP1R18, PPP1R1A, PPP1R21, PPP2R2C, PPP2R3A, PPP3CC, PPP4C, PPP4R1, PPP4R2, PPP6R1, PPP6R2, PRAG1, PRAME, PRELID2, PRELID3A, PREX1, PRKAA1, PRKAG1, PRKCZ, PRKD1, PRMT6, PRNP, PROSER3, PSD3, PSD4, PSMC3, PSMD1, PSME3, PTBP2, PTDSS1, PTPN11, PTPRM, PUM2, PWWP2B, PXK, PXMP2, QKI, RAB11FIP5, RAB20, RAB28, RAB35, RAB6A, RABGGTA, RABGGTB, RABL3, RAD51C, RAD54B, RAD9A, RAF1, RAI1, RAP1GAP2, RAP2A, RASA1, RASGRF1, RASSF3, RASSF5, RAVER2, RBAK, RBBP9, RBM7, RCBTB1, RCC2, RCL1, RCN2, RCOR3, RDH5, REEP4, REEP6, RELL1, REST, RFLNB, RFWD3, RFX2, RFX3, RFXANK, RGL1, RGL2, RGMB, RHOG, RIMKLA, RIMS2, RIN3, RIPK1, RIPOR1, RNASEL, RNF111, RNF130, RNF181, RNF182, RNLS, RNMT, RNPEPL1, ROGDI, RPL14, RPRD1B, RPS6KA6, RPS6KB2, RPUSD3, RRP9, RSRP1, RSU1, RTN2, RWDD2B, RXRB, S100A10, S100A13, SACK1H, SAGE1, SAR1B, SAT2, SATB1, SATB2, SC5D, SCAMP4, SCAND1, SCARA3, SCD5, SCMH1, SCN1B, SCRN2, SDCCAG8, SDHD, SDSL, SEC23A, SEC24A, SEC24B, SEH1L, SELENOO, SENP8, SERAC1, SERINC2, SERTAD4, SETD9, SGCB, SGCE, SGF29, SH2B1, SH3BGRL3, SH3BP1, SH3GL1, SH3GL3, SHQ1, SIAH1, SIDT2, SIGIRR, SIPA1L3, SKA1, SKIC8, SKIL, SLC25A24, SLC25A28, SLC25A44, SLC25A5, SLC2A11, SLC35A1, SLC35A5, SLC35B2, SLC35B4, SLC35D2, SLC35G1, SLC39A14, SLC43A1, SLC46A3, SLC66A3, SLC7A1, SLC7A5, SLC7A6, SLFN12, SMARCAL1, SMARCB1, SMG9, SMYD5, SNCA, SNRNP35, SNW1, SNX1, SNX10, SNX14, SNX21, SNX24, SNX29, SOCS6, SOD1, SOWAHC, SP110, SP140, SP3, SPACA9, SPAG16, SPANXD, SPATA6, SPEG, SPG7, SPIN1, SPOCD1, SPPL2B, SPPL3, SPRYD3, SRCAP, SRCIN1, SRGAP2C, SRSF1, SRSF5, SSH1, SSPN, SSX2IP, ST3GAL6, STEAP3, STIM2, STING1, STK39, STPG1, STX1A, STXBP3, SULT1A1, SUN1, SUV39H1, SVIP, SYCE1, SYN2, SYNPO2L, SYT1, SYT17, SYT2, TAF3, TAF9B, TAP2, TARBP2, TARS2, TBC1D12, TBC1D7, TBCC, TCAF1, TCEAL8, TCHP, TCOF1, TDRD3, TEAD2, TENT2, TENT5B, TET2, TEX9, TFB2M, TGIF1, THAP1, THAP5, THOC2, THOP1, THSD4, TIGD1, TIMM23, TIMP1, TJP1, TLE1, TMCC1, TMEFF1, TMEM115, TMEM126B, TMEM131L, TMEM143, TMEM170B, TMEM171, TMEM200C, TMEM205, TMEM208, TMEM237, TMEM255A, TMEM37, TMEM44, TMEM74B, TMF1, TNFAIP8, TNIK, TNRC18, TNS2, TOMM6, TOX2, TOX4, TPCN1, TRADD, TRAF3IP2, TRAF7, TRHDE, TRIAP1, TRIM14, TRIM35, TRIM59, TRNT1, TSC22D1, TSC22D4, TSGA10, TSPAN31, TSPYL1, TSR1, TUBB2A, TUT1, TUT4, TWF2, TXNRD2, UBA52, UBE2K, UBQLN2, UBXN11, UBXN2A, UBXN6, UGGT2, UGP2, UMAD1, UNG, UPF1, UPRT, USO1, USP27X, USP32, USP51, USP6NL, UTP6, VDAC3, VMA12, VPS41, VPS8, VSIG10, VWA8, WASF3, WASHC1, WASHC2A, WDPCP, WDR19, WDR5B, WDR81, WHRN, WNK2, WNT10B, WWC2, WWOX, WWTR1, XBP1, XPO6, YAP1, YTHDF2, YY1AP1, ZBED1, ZBED5, ZBTB21, ZBTB34, ZBTB45, ZBTB48, ZC4H2, ZCCHC14, ZDHHC18, ZDHHC6, ZDHHC7, ZFP92, ZFPM2, ZFYVE21, ZHX2, ZMAT5, ZMYM1, ZNF185, ZNF219, ZNF23, ZNF26, ZNF275, ZNF32, ZNF331, ZNF334, ZNF354A, ZNF354C, ZNF384, ZNF385A, ZNF395, ZNF436, ZNF473, ZNF48, ZNF512, ZNF518B, ZNF557, ZNF568, ZNF584, ZNF593, ZNF639, ZNF644, ZNF662, ZNF689, ZNF700, ZNF736, ZNF740, ZNF746, ZNF747, ZNF766, ZNF783, ZNF808, ZNF81, ZNF814, ZNF839, ZNF860, ZRANB1, ZSCAN26, ZSWIM7, ZSWIM8, ZXDC

Column: 41586_2025_8986_MOESM5_ESM.xlsx-log2fc-Gene; 41586_2025_8986_MOESM5_ESM.xlsx-fdr-Gene; 41586_2025_8986_MOESM5_ESM.xlsx-p-value-Gene
Genes (146): ANLN, ASF1B, ASPM, ATAD2, ATAD5, AURKA, AURKB, BIRC5, BRCA1, BRIP1, BUB1, BUB1B, BUB3, CCNA2, CCNB1, CCNB2, CCND2, CCNF, CDC25A, CDC6, CDCA3, CDCA5, CDK1, CDKN3, CENPE, CENPF, CENPW, CEP55, CHAF1A, CIT, CKAP2L, CKS1B, CLSPN, CSE1L, CTSB, DDIAS, DEK, DEPDC1, DHFR, DIAPH3, DLGAP5, DNAJA1, DNAJC9, DNMT1, DTL, ERCC6L, ESCO2, EXO1, FANCI, FEN1, FOXM1, GINS2, GTSE1, H2AZ1, H4C3, HAT1, HJURP, HMGB1, HMGB2, IQGAP3, KIF11, KIF14, KIF20B, KIF23, KIF2C, KIF4A, KNL1, KPNA2, LSM3, MAD2L1, MCM10, MCM2, MCM4, MCM5, MCM7, MCM8, MELK, MIS18A, MKI67, MTHFD2, MYBL2, NCAPD2, NCAPG, NCAPG2, NCAPH, NDC80, NEK2, NUDT1, NUSAP1, ORC6, PBK, PCLAF, PCNA, PDXP, PKMYT1, POLE3, PPIH, PRC1, PRR11, PSIP1, PTTG1, RACGAP1, RAD51, RAD51AP1, RANBP1, RFC3, RFC5, RFWD3, RPA3, RRM1, RRM2, SESN3, SHCBP1, SKA1, SKA3, SMC1A, SMC2, SMC4, SNRPB, SNRPG, SPC25, STMN1, SUV39H1, TACC3, TCF19, TCOF1, TK1, TMPO, TOP2A, TPX2, TRIP13, TRMU, TROAP, TUBA1B, TUBA1C, TUBA3C, TUBB, TUBB4B, TYMS, UBE2C, UBE2S, UBE2T, USP1, WBP11, ZWILCH, ZWINT

Column: 41586_2025_8986_MOESM6_ESM.xlsx-log2fc-Gene; 41586_2025_8986_MOESM6_ESM.xlsx-fdr-Gene; 41586_2025_8986_MOESM6_ESM.xlsx-p-value-Gene
Genes (28): ANLN, ASF1B, ATAD2, AURKB, CCNA2, CCNB2, CCNF, CDC6, CDK1, CENPF, CLSPN, DTL, FEN1, IQGAP3, KIF23, MAD2L1, MELK, MKI67, MYBL2, NCAPH, NDC80, NUSAP1, PKMYT1, PRC1, RRM2, TOP2A, TPX2, UBE2C
